Paper: PMC5244375
Source: Rummagene, which extracts columns of genes from supplementary tables. Genes are given as human symbols even where the study used another organism, and not in the table's order.

Column: srep40729.nxml--Upstream_Regulator
Caption: several upstream molecular pathways that included key transcription factors, growth factors, kinases, and enzymes (**Table 2**)  Upstream Activated Molecular PathwaysTranscription FactorCEBPBCTNNB1CEBPAMYBPPRC1HMGB1SOX7TWIST1PAX1GATA6GATA3ETS1Growth FactorTGFB1TGFB3AGTHGFBTCANGPT2JAG1VEGFAEGFKinaseERBB2FGFR2RETCHUKPIK3R1MAP3K1MAPK8MAPK1CytokineOSMIL1ATNFIL1BTNFSF11IL17FIL6TNFSF12EDN1IL18MIFCSF2IL17AEnzymeCD44PTGS2FN1
Genes (45): CEBPB, ANGPT2, VEGFA, MAPK8, SOX7, CTNNB1, GATA6, PTGS2, AGT, CD44, PAX1, CEBPA, IL6, TNFSF11, CHUK, IL1A, MAPK1, PIK3R1, FGFR2, MYB, IL17F, PPRC1, EGF, FN1, ERBB2, IL18, BTC, RET, HGF, OSM, MAP3K1, IL1B, TGFB1, HMGB1, ETS1, TGFB3, MIF, TWIST1, EDN1, TNF, CSF2, TNFSF12, JAG1, IL17A, GATA3
